Paper: PMC2989917
Source: Rummagene, which extracts columns of genes from supplementary tables. Genes are given as human symbols even where the study used another organism, and not in the table's order.

Column: pone.0014078.s003.xls-Association_results-Unnamed_3
Caption: identified above, we examined the top 20 driver kinase variants in the original rank (**Table S3**)  (0.03 MB XLS)  Click here for additional data file
Genes (19): BMPR1A BMPR1B CDKL2 DYRK2 EPHA3 EPHA7 EPHB1 IGF1R MAPK8 MTOR NTRK3 PRKCA PRKCB PRKCH ROR1 STK32B TEX14 TGFBR2 TNNI3K
